Paper: PMC4143405
Source: Rummagene, which extracts columns of genes from supplementary tables. Genes are given as human symbols even where the study used another organism, and not in the table's order.

Column: epi-9-1031-s08.xls-genes17expression_csv-ST4b_Methylation_frequency_and_microarray_expression_levels_in_the_Discovery_cohort
Genes (17): CXCL12, EBF1, ELMO1, EPHX3, FLI1, GFRA1, GFRA2, IRF4, IRF8, ITGA4, ITGA8, PARP15, PAX1, PAX5, PIK3AP1, SIM2, ZNF382

Column: epi-9-1031-s07.xls-ST4_rev_csv-ST4a_Downregulated_and_methylated_genes_in_the_greater_promoter_of_HNSCC_patients
Genes (177): ACSS3, ADCYAP1, ADGRA1, ALX4, ASCL1, ASCL4, ATP10A, BEND4, BHLHE23, BSX, C1QL2, CA10, CA8, CACNA1A, CADPS, CALCA, CBLN1, CD1D, CD8A, CDO1, CDX2, CLIP3, CNMD, CNR1, CRHR2, CXCL12, DBX1, DCC, DGKG, DKK2, DPP6, EBF1, EBF3, ELMO1, EPDR1, EPHX3, EVX1, FLI1, FOXB1, FOXB2, FOXD3, FOXE1, FOXF2, FOXG1, FRAT1, FUT9, GALNT17, GATA2, GATA3, GDF6, GFRA1, GFRA2, GRIK3, GRIN3A, GRP, GSC, GSX1, HAND1, HAND2, HLX, HMX2, HNF1B, HOXB13, HOXB2, HOXB4, HOXB8, HOXC12, HOXD12, HTR1B, INSM1, IRF4, IRF8, IRX1, IRX6, ISL2, ITGA4, ITGA8, KCNA4, KCNAB1, KCNC2, KLF2, LHX3, LHX5, LHX8, LHX9, LRFN5, LRRTM1, LRRTM3, LSAMP, LXN, MAP1LC3C, MEIS2, MNX1, MOS, NEUROG1, NEUROG3, NKX1-2, NKX2-2, NKX2-3, NKX2-4, NKX2-6, NKX6-2, NPY2R, NRN1, OLIG1, OLIG2, OSR1, OTP, PARP15, PAX1, PAX5, PAX7, PCDH10, PCDHAC1, PCSK2, PDE4B, PDX1, PER1, PHOX2A, PIK3AP1, PLD5, PNMA8A, POU4F1, POU4F2, POU4F3, PRAC1, PRDM13, PROX1, PTF1A, PYDC1, RAB3C, RASGRF1, RAX, ROBO3, SALL1, SALL3, SCTR, SHISA3, SHISA9, SIM2, SIX3, SIX6, SORCS3, SOX1, SOX17, ST8SIA5, STMN2, TAFA2, TAFA4, TAL1, TBX2, TBX5, TCERG1L, TFAP2B, TLX1, TRIM58, UNCX, VGLL2, VSX1, VWCE, WNK4, ZFP82, ZIC4, ZNF280B, ZNF382, ZNF415, ZNF529, ZNF540, ZNF610, ZNF665, ZNF671, ZNF701, ZNF709, ZNF98, ZSCAN1, ZSCAN18, ZSCAN23

Column: epi-9-1031-s06.xls-ST3_csv-ST3_Frequency_of_methylated_regions_of_the_greater_promoter_in_HNSCC; epi-9-1031-s09.xls-ST3_csv-ST5_Methylation_frequency_and_Copy_Number_Variation_in_HNSCC
Genes (307): ACSS3, ADCYAP1, ADGRA1, ALX1, ALX4, ANKRD45, ANO5, ASCL1, ASCL4, ATP10A, AVPR1A, B4GALNT1, BAALC, BARHL1, BEND4, BHLHE23, BRINP2, BRINP3, BSX, C14orf39, C1QL2, CA10, CA3, CA8, CACNA1A, CADPS, CALCA, CBLN1, CCDC81, CD1D, CD8A, CDKN2A, CDO1, CDX2, CFTR, CHAT, CHRM2, CHRNE, CLIP3, CNMD, CNR1, CNTNAP2, COL11A1, CPXM1, CRHR2, CTNND2, CXCL12, CYP26A1, DAB1, DAW1, DBX1, DCC, DGKG, DKK2, DLX2, DMRTA2, DPP6, EBF1, EBF2, EBF3, ELAVL4, ELMO1, EN1, EN2, EPDR1, EPHX3, EVX1, F2R, FEZF1, FEZF2, FGF12, FLI1, FLT1, FMN2, FNDC1, FOXA2, FOXB1, FOXB2, FOXD3, FOXE1, FOXF2, FOXG1, FOXI3, FRAT1, FUT9, G0S2, GABBR1, GABRB3, GAD1, GAD2, GALNT17, GALNTL6, GATA2, GATA3, GATA4, GBX2, GDF6, GFRA1, GFRA2, GNAO1, GRIA4, GRIK2, GRIK3, GRIN2A, GRIN2B, GRIN3A, GRM3, GRP, GSC, GSX1, HAND1, HAND2, HCN1, HLX, HMX2, HNF1B, HOXA6, HOXA7, HOXB13, HOXB2, HOXB4, HOXB8, HOXC12, HOXC4, HOXC6, HOXD10, HOXD12, HOXD13, HOXD3, HOXD9, HTR1B, HTR1E, INSM1, IRF4, IRF8, IRX1, IRX4, IRX6, ISL2, ITGA4, ITGA8, KCNA4, KCNAB1, KCNC2, KCNH7, KCNJ3, KCNN2, KIAA1217, KLF2, LHX1, LHX2, LHX3, LHX5, LHX8, LHX9, LMX1B, LRAT, LRFN5, LRRTM1, LRRTM3, LSAMP, LXN, MAP1LC3C, MECOM, MEIS2, MKX, MNX1, MOS, NELL1, NETO1, NEUROD1, NEUROG1, NEUROG3, NID2, NKX1-2, NKX2-2, NKX2-3, NKX2-4, NKX2-6, NKX6-1, NKX6-2, NPHS2, NPY, NPY2R, NRG1, NRN1, NRXN1, NTM, NXPH2, ODC1, OLIG1, OLIG2, OLIG3, OSR1, OTP, OTX2, PARP15, PAX1, PAX3, PAX5, PAX6, PAX7, PCDH10, PCDH8, PCDHAC1, PCDHGB5, PCSK1, PCSK2, PDE1C, PDE4B, PDX1, PER1, PEX5L, PHOX2A, PIK3AP1, PLCB1, PLD5, PLSCR2, PNMA8A, POU4F1, POU4F2, POU4F3, POU6F2, PRAC1, PRDM13, PROX1, PRRX1, PTF1A, PYDC1, RAB3C, RALYL, RASGRF1, RAX, RFX4, ROBO3, RYR2, SALL1, SALL3, SCAND3, SCTR, SFRP2, SHISA3, SHISA9, SHOX2, SIM1, SIM2, SIX1, SIX3, SIX6, SLC17A6, SLC22A16, SLCO4C1, SORCS3, SOX1, SOX14, SOX17, SOX9, ST6GALNAC5, ST8SIA5, STMN2, SV2C, TACC2, TACR3, TAFA2, TAFA4, TAL1, TBR1, TBX18, TBX2, TBX20, TBX4, TBX5, TBXT, TCERG1L, TFAP2B, TFAP2D, TLX1, TMEM196, TRIM58, TWIST1, UNCX, VGLL2, VSTM2B, VSX1, VWCE, WNK4, WNT3, WT1, ZFP82, ZIC2, ZIC4, ZIC5, ZNF280B, ZNF382, ZNF415, ZNF529, ZNF540, ZNF610, ZNF665, ZNF671, ZNF701, ZNF709, ZNF804B, ZNF98, ZSCAN1, ZSCAN18, ZSCAN23

Column: epi-9-1031-s011.xls-Sheet1-Supplementary_Table_S7_Primers_and_probes_for_quantitative_methylation_specific_PCR
Genes (5): HHIP, PAX1, PAX5, PLCB1, ZIC4

Column: epi-9-1031-s012.xls-Sheet1-Unnamed_1
Genes (6): CDKN2A, FBXW7, HRAS, NOTCH1, PIK3CA, TP53

Column: epi-9-1031-s03.xls-ST2a__hypermethylated_ann_6000-Unnamed_6
Genes (1814): AATF, ABCB4, ABCC8, ABR, ABRACL, ACAA2, ACADL, ACAN, ACER2, ACSL6, ACSS3, ACTB, ACVR2A, ADAM23, ADAMTS10, ADAMTS18, ADAMTS19, ADAMTS2, ADAMTS5, ADAP2, ADARB2, ADCY1, ADCY10, ADCY2, ADCY4, ADCYAP1, ADCYAP1R1, ADGRA1, ADGRG1, ADGRV1, ADORA2B, ADPRH, ADRA2C, AEBP1, AFF3, AGBL4, AK4, AKAP10, AKR1B1, AKT3, ALDH3A1, ALDH7A1, ALKAL1, ALKAL2, ALKBH5, ALPL, ALX1, ALX4, AMER2, AMIGO2, AMN, ANGPT1, ANK1, ANKH, ANKLE1, ANKRD34B, ANKRD34C, ANKRD44, ANKRD45, ANKS1B, ANO3, ANO5, APBB1IP, APC, APCDD1L, APLP1, APOBEC3D, AQP3, ARHGAP27, ARHGAP44, ARHGEF10, ARHGEF26, ARHGEF3, ARHGEF40, ARHGEF7, ARID5A, ARK2C, ARMH4, ARPP21, ARSD, ASAH1, ASCL1, ASCL2, ASCL4, ASIC2, ASIC4, ASPNAT, ASRGL1, ASTE1, ASTN1, ATL1, ATP10A, ATP13A3, ATP1A1, ATP1B2, ATP6V1C2, ATXN7L1, AVPR1A, B3GAT1, B4GALNT1, BAALC, BACC1, BAIAP3, BANK1, BARHL1, BARX1, BARX2, BASP1, BATF3, BCAR3, BCAT1, BCL11A, BCL6, BDNF, BEAN1, BEGAIN, BEND4, BEND6, BEST4, BHLHE23, BHLHE40, BHMT, BICC1, BICDL2, BIRC7, BMP1, BMP3, BMP4, BMP6, BMP8A, BMP8B, BMPER, BRF1, BRINP2, BRINP3, BRPF1, BSCL2, BSG, BSX, BUB3, C10orf67, C11orf87, C12orf42, C14orf39, C16orf86, C17orf107, C1QL1, C1QL2, C1QL3, C1orf35, C2CD4B, C2CD4D, C2orf72, C3orf62, C3orf80, C5AR1, C6orf118, C6orf141, C7orf57, CA10, CA3, CA4, CA7, CA8, CABP7, CACNA1A, CACNA1C, CACNA1G, CACNA1H, CACNB2, CACNG4, CACNG7, CACNG8, CADM2, CADM3, CADPS, CALCA, CALCB, CALCR, CALN1, CAMK2N2, CAMKV, CAPN12, CARD11, CARTPT, CASP9, CASR, CAV1, CBFA2T3, CBLN1, CBLN2, CBX4, CBX7, CCBE1, CCDC13, CCDC134, CCDC146, CCDC170, CCDC175, CCDC39, CCDC74A, CCDC81, CCDC85B, CCDC88C, CCN2, CCNA1, CCND3, CCNJ, CD1D, CD200, CD300LG, CD34, CD38, CD70, CD8A, CDC42BPG, CDH10, CDH15, CDH2, CDH4, CDH6, CDH7, CDK8, CDKN1B, CDKN2A, CDKN2B, CDO1, CDX2, CDYL, CELF2, CELF4, CEP70, CFAP100, CFAP20DC, CFAP221, CFAP299, CFAP46, CFAP52, CFAP53, CFLAR, CFTR, CGN, CHAT, CHDH, CHFR, CHGB, CHL1, CHODL, CHRDL2, CHRM1, CHRM2, CHRM4, CHRNB1, CHRNB2, CHST10, CHST12, CHST13, CIDEA, CKLF, CLDN1, CLIC5, CLIP3, CLMP, CLSTN2, CLSTN3, CMTM7, CNMD, CNN1, CNR1, CNTFR, CNTN5, CNTNAP2, COA6, COA7, COG2, COL11A1, COL12A1, COL14A1, COL15A1, COL19A1, COL2A1, COL4A1, COL6A5, COLEC12, COMP, COPA, CORO1B, CORO6, COX6B2, COX7A1, COXFA4L3, CPE, CPED1, CPLX1, CPLX2, CPNE5, CPT1A, CPVL, CPXM1, CPXM2, CR1, CRACR2A, CREB3L1, CREB5, CREG2, CRHBP, CRHR1, CRHR2, CRISPLD1, CRLF1, CRLF3, CRMP1, CRPPA, CRTAC1, CSMD2, CSMD3, CSPG5, CTNNA2, CTNNB1, CTNND2, CTPS2, CUL1, CUX2, CXCL12, CXCL14, CXCL16, CXCL2, CXCL6, CXCR4, CXXC1, CYB5A, CYB5R1, CYGB, CYP11B2, CYP24A1, CYP26A1, CYP27A1, CYP4F11, CYP4F2, CYP4F8, CYS1, DAB1, DAPK1, DAPK2, DAW1, DBX1, DBX2, DCAF5, DCC, DDHD2, DDIT4L, DDX25, DENND2A, DEPDC7, DGAT2, DGKE, DGKG, DGKZ, DHH, DHRS4L2, DHX9, DIABLO, DIAPH2, DIPK1B, DKK2, DKKL1, DLC1, DLX1, DLX2, DMRTA2, DNAH8, DNAJB6, DNAJC4, DNAJC6, DNER, DNM3, DOCK10, DPP6, DPPA4, DPY19L2, DPYSL2, DPYSL3, DPYSL4, DPYSL5, DRAXIN, DRD2, DRG2, DRGX, DSCC1, DSEL, DTNA, DTX1, DUOX2, DUSP10, DUSP18, DUSP23, DUSP29, DUSP4, DUXA, DYDC2, DYNLRB2, DYNLT5, DYRK1B, EBF1, EBF2, EBF3, EBF4, EDN3, EEF1G, EFCAB13, EFCC1, EFHC2, EGR2, EGR4, EIF4ENIF1, EIF4G1, ELAVL2, ELAVL3, ELAVL4, ELFN2, ELMO1, ELOVL3, EMID1, EMX1, EN1, EN2, ENC1, ENPP4, ENPP5, ENTREP2, EPB41L3, EPDR1, EPHA10, EPHA5, EPHA7, EPHX3, EPO, EPSTI1, ERC1, ERC2, ERCC1, ERG, ERICH6, ESR1, ESR2, EVL, EVX1, EYA1, EYA2, EYA4, F13A1, F2R, FADS2, FAM110B, FAM110C, FAM124B, FAM131A, FAM135B, FAM163B, FAM219B, FAM43B, FAM78B, FAM81A, FARP1, FASTKD3, FBLN7, FBN1, FBXL7, FBXO10, FBXO44, FCHSD1, FDFT1, FERMT2, FES, FEV, FEZF1, FEZF2, FGF10, FGF11, FGF12, FGF14, FGF19, FGF20, FGF3, FGF4, FGF5, FGF8, FHIP1A, FIBCD1, FIGLA, FILIP1L, FITM1, FLI1, FLNC, FLT1, FLT4, FMN2, FMO5, FNDC1, FOXA2, FOXB1, FOXB2, FOXD1, FOXD3, FOXD4L1, FOXD4L5, FOXE1, FOXE3, FOXF2, FOXG1, FOXH1, FOXI3, FOXN4, FOXP1, FOXP2, FRAT1, FREM3, FRMD3, FRMD4B, FRRS1L, FRZB, FSD1, FSTL5, FUNDC1, FUT9, FZD8, G0S2, GABBR1, GABBR2, GABRA2, GABRB1, GABRB2, GABRB3, GAD1, GAD2, GADD45G, GAL3ST3, GALC, GALM, GALNT11, GALNT16, GALNT17, GALNT18, GALNTL6, GAN, GAREM2, GAS1, GAS7, GATA2, GATA3, GATA4, GATA5, GBA1, GBX2, GCA, GCGR, GDAP1L1, GDF10, GDF3, GDF6, GET1, GFI1, GFI1B, GFRA1, GFRA2, GGA2, GGN, GHR, GIPC3, GJD2, GLB1L2, GLCCI1, GLDC, GLDN, GLIS1, GLIS2, GLIS3, GLP1R, GLRA3, GLT1D1, GLT8D2, GMDS, GMNC, GMPR, GNAL, GNG4, GOLM1, GPM6A, GPM6B, GPR135, GPR139, GPR148, GPR150, GPR176, GPR88, GPRC5A, GPRC5C, GPRIN3, GPX3, GPX7, GREM2, GRIA4, GRID2, GRIK2, GRIK3, GRIN2A, GRIN2B, GRIN2C, GRIN3A, GRM3, GRM5, GRM6, GRP, GRWD1, GSAP, GSC, GSG1, GSG1L, GSTA1, GSTM1, GSTO2, GSX1, GSX2, GUCY1B1, GYPC, H1-2, H1-5, H2AC11, H2AC4, H2BC11, H2BC13, H2BC18, H2BC26, H3C1, H3C10, H3C11, H3C13, H3C2, H3C4, H3C7, H3C8, H4C1, H4C11, H4C12, H4C13, H4C4, H4C9, HAAO, HAND1, HAND2, HAPLN1, HAPSTR1, HBM, HCAR3, HCK, HCLS1, HCN1, HCN4, HCRTR2, HELT, HES2, HFM1, HGFAC, HLA-A, HLA-B, HLA-DRB5, HLA-G, HLX, HMGA2, HMX1, HMX2, HMX3, HNF1B, HNRNPF, HOPX, HOXA10, HOXA11, HOXA6, HOXA7, HOXB13, HOXB2, HOXB4, HOXB5, HOXB7, HOXB8, HOXB9, HOXC10, HOXC12, HOXC13, HOXC4, HOXC6, HOXC8, HOXD1, HOXD10, HOXD11, HOXD12, HOXD13, HOXD3, HOXD9, HPS1, HRH3, HRK, HS3ST1, HS3ST3A1, HS3ST3B1, HSPA1A, HTR1B, HTR1E, HTR6, ID4, IDH2, IFIH1, IFIT5, IFITM1, IFITM10, IFITM2, IGDCC3, IGF2, IGF2BP1, IGF2BP2, IGF2BP3, IGFBP3, IGFBP5, IGFBPL1, IGSF21, IGSF9B, IKZF1, IL12RB2, IL15RA, IL17C, IL17RA, IL17RC, ILKAP, INA, INHBB, INPP4B, INSC, INSM1, IQGAP2, IQSEC2, IQSEC3, IRAK1BP1, IRF4, IRF8, IRS1, IRX1, IRX3, IRX4, IRX6, ISL1, ISL2, ISLR2, ISM2, ITGA4, ITGA5, ITGA8, ITGA9, ITGB2, ITGB3, ITGB5, ITGBL1, ITIH5, JAK3, JAKMIP1, JPH3, KANK1, KANK3, KCNA4, KCNAB1, KCNC2, KCNC3, KCNC4, KCND2, KCNG1, KCNH4, KCNH5, KCNH6, KCNH7, KCNH8, KCNJ12, KCNJ3, KCNJ4, KCNJ6, KCNK12, KCNK13, KCNK17, KCNK3, KCNK9, KCNMA1, KCNN2, KCNQ1, KCNQ2, KCNS1, KCNS3, KCNT2, KCTD19, KDM2A, KDR, KIAA1217, KIF19, KIF1A, KIF26A, KIF5C, KL, KLF12, KLF15, KLF2, KLF4, KLHDC7B, KLHL15, KNDC1, KRR1, KRT19, LACC1, LAIR1, LAMA2, LAMP5, LAYN, LCLAT1, LDLRAD4, LEFTY1, LEKR1, LENG1, LEPR, LGR5, LHFPL1, LHFPL3, LHFPL4, LHX1, LHX2, LHX3, LHX4, LHX5, LHX6, LHX8, LHX9, LIMA1, LIMCH1, LIN28A, LIN7A, LINGO2, LMO1, LMO2, LMO3, LMX1B, LOC728743, LONRF2, LRAT, LRFN5, LRGUK, LRIF1, LRP2, LRRC10B, LRRC27, LRRC32, LRRC38, LRRC3B, LRRC55, LRRC56, LRRN1, LRRN4, LRRTM1, LRRTM3, LRTM2, LSAMP, LTBP2, LTF, LTK, LVRN, LXN, LY6H, LY75, LYL1, LYN, LYPLAL1, LZTS3, MACROD2, MAFA, MAGED1, MAL, MANEAL, MAOB, MAP1LC3C, MAP3K11, MAP6, MAP9, MAPK13, MAPK8IP1, MAPRE2, MARCHF11, MATK, MAZ, MC5R, MCAM, MCHR1, MCIDAS, MCOLN2, ME3, MECOM, MED12L, MEF2C, MEGF11, MEIOB, MEIS2, MERTK, MESP1, METTL21A, MGA, MGARP, MGST1, MICOS13, MICU3, MIER3, MISO1, MKNK2, MKX, MLLT10, MLNR, MLXIPL, MMD2, MME, MMEL1, MMP16, MMP23B, MNS1, MNX1, MOB3A, MOGAT1, MOGAT3, MORF4L2, MOS, MOSMO, MPP2, MPPED2, MROH5, MRPL11, MRPS21, MSI1, MSMP, MSX2, MT1H, MT3, MTCL3, MTNR1A, MTSS2, MUL1, MXRA8, MYADM, MYCBPAP, MYEF2, MYH11, MYLK, MYO15B, MYO1C, MYO3A, MYOCD, MYRIP, NAA10, NADSYN1, NAGS, NALCN, NALF1, NAP1L3, NAPG, NAT16, NBEA, NBL1, NCAN, NCKAP5, NDRG4, NECAB1, NECAB2, NEK10, NELL1, NEMP2, NETO1, NEU4, NEUROD1, NEUROD2, NEUROG1, NEUROG2, NEUROG3, NFASC, NFATC2, NFATC3, NFATC4, NFE2L1, NFIL3, NFS1, NICOL1, NID2, NIM1K, NISCH, NKAIN3, NKAIN4, NKX1-2, NKX2-1, NKX2-2, NKX2-3, NKX2-4, NKX2-6, NKX6-1, NKX6-2, NLGN4X, NME9, NMNAT3, NMRK2, NMUR1, NOL4, NOVA1, NOX4, NPAS1, NPHS2, NPM1, NPR1, NPR3, NPTX1, NPTX2, NPTXR, NPY, NPY2R, NPY5R, NR5A1, NRG1, NRG3, NRIP2, NRN1, NRSN1, NRXN1, NRXN2, NSMCE3, NT5E, NTF3, NTM, NTRK2, NTRK3, NUAK1, NUP210, NWD2, NXPH2, OAF, OCLN, ODAD2, ODC1, OFD1, OGDHL, OLFM1, OLFM3, OLIG1, OLIG2, OLIG3, ONECUT3, OPCML, ORAI2, ORMDL3, OSBPL3, OSBPL9, OSR1, OTOP1, OTOP2, OTOP3, OTP, OTUD1, OTX2, OXCT2, OXTR, P2RX2, P4HTM, PACSIN3, PADI2, PAH, PALM2AKAP2, PANK2, PAPSS1, PARD3, PARP15, PATZ1, PAX1, PAX2, PAX3, PAX5, PAX6, PAX7, PCBP3, PCDH10, PCDH11Y, PCDH18, PCDH20, PCDH8, PCDH9, PCDHAC1, PCDHB16, PCDHGB5, PCDHGC3, PCOLCE, PCP4L1, PCSK1, PCSK2, PCSK6, PDCL3, PDE10A, PDE11A, PDE1C, PDE4A, PDE4B, PDE4C, PDE4D, PDE4DIP, PDE8A, PDE8B, PDGFD, PDGFRA, PDX1, PDZD4, PDZRN4, PEAK3, PEAR1, PEDS1, PELP1, PER1, PEX5L, PFKFB4, PGAM5, PGAP4, PGR, PHACTR3, PHF11, PHF21B, PHOX2A, PIEZO2, PIF1, PIK3AP1, PIK3CD, PIP4K2A, PIP5K1B, PKHD1L1, PKN1, PLA2G7, PLAAT1, PLAAT5, PLAC9, PLBD1, PLCB1, PLCB4, PLCD1, PLD5, PLEC, PLEKHD1, PLEKHG5, PLEKHO2, PLIN2, PLPPR1, PLPPR4, PLS3, PLSCR2, PLXNA4, PLXNC1, PLXND1, PNMA2, PNMA8A, PNPLA5, POMC, POPDC1, POU2AF1, POU3F1, POU4F1, POU4F2, POU4F3, POU6F2, PPARA, PPARG, PPFIA2, PPIA, PPM1N, PPP1R14C, PPP1R16A, PPP1R16B, PPP1R1B, PPP1R1C, PPP1R36, PPP2R1A, PPP2R5B, PRAC1, PRAC2, PRDM12, PRDM13, PRDM16, PRDM5, PREX1, PREX2, PRICKLE1, PRKAG2, PRKCB, PRKCG, PRKG1, PRKRA, PRLHR, PRMT1, PRMT6, PRMT8, PROKR2, PROM1, PROX1, PROZ, PRPH, PRR16, PRR18, PRR29, PRR5, PRRX1, PRTG, PRXL2A, PRXL2B, PSD, PSD3, PSMB3, PSMB8, PTER, PTF1A, PTGER1, PTGER2, PTGER3, PTH2, PTHLH, PTPN3, PTPN5, PTPRD, PTPRE, PTPRM, PTPRN, PTPRN2, PTPRO, PTPRR, PTTG1IP, PURB, PXDN, PYDC1, PYGL, QPCT, QTRT1, RAB39A, RAB3C, RAB6C, RAB6D, RAB9A, RAB9B, RAD21L1, RAD52, RADIL, RAG1, RALA, RALYL, RAP1GAP, RARA, RARB, RARG, RASAL3, RASGRF1, RASGRF2, RASL10A, RASL10B, RASSF1, RASSF2, RAX, RBBP4, RBFOX1, RBM23, RBM24, RBM38, RBM4, RBM47, RELN, RERG, RESP18, RETN, RFX4, RFX6, RFXAP, RGL3, RGS17, RGS20, RGS4, RGS6, RGS7, RHOH, RHOU, RHPN2, RIC3, RIMKLA, RIMS1, RIMS4, RIOX1, RIPK4, RIPOR2, RIPPLY2, RNASEH2C, RNF144A, RNF150, RNF180, RNF32, RNLS, ROBO3, ROMO1, ROR2, RORB, RPA2, RPH3A, RPH3AL, RPL26L1, RPP25, RPS29, RPS3, RPS6KA1, RPS6KA2, RPS6KB2, RSPO1, RSPO3, RSPO4, RTBDN, RTN1, RTN2, RUBCNL, RUMY4, RUNDC3B, RUNX1, RUNX2, RUNX3, RYR1, RYR2, RYR3, S100A6, SALL1, SALL2, SALL3, SAMD3, SARM1, SBNO2, SCAMP5, SCAND3, SCARA5, SCG3, SCGB3A1, SCN5A, SCN8A, SCNN1G, SCRIB, SCRT1, SCRT2, SCT, SCTR, SDC2, SEC14L1, SELENOH, SELENOV, SEMA6A, SEMA7A, SEPTIN9, SERPINB9, SETBP1, SEZ6, SEZ6L, SFMBT2, SFRP2, SGCZ, SGIP1, SH2B3, SH3GL2, SH3RF3, SHC3, SHF, SHISA3, SHISA7, SHISA8, SHISA9, SHISAL2B, SHMT2, SHOX2, SHROOM2, SIM1, SIM2, SIT1, SIX1, SIX3, SIX6, SKAP2, SKOR1, SLC16A1, SLC16A10, SLC16A11, SLC16A3, SLC17A6, SLC22A16, SLC24A2, SLC24A4, SLC26A4, SLC27A5, SLC2A12, SLC2A4RG, SLC30A10, SLC30A3, SLC35A2, SLC35A5, SLC35D3, SLC35F1, SLC35F3, SLC35F4, SLC35G2, SLC3A2, SLC40A1, SLC44A5, SLC46A3, SLC49A3, SLC4A4, SLC5A5, SLC6A17, SLC6A4, SLC6A5, SLC6A7, SLC7A10, SLC7A2, SLC8A3, SLC9A3, SLCO4C1, SLFN11, SLFN12L, SLITRK5, SLPI, SMIM17, SMOC2, SMTN, SMTNL2, SNAP25, SNED1, SNRNP35, SNTG2, SNX32, SORCS2, SORCS3, SOX1, SOX14, SOX17, SOX5, SOX9, SP5, SP8, SPARC, SPECC1L, SPEF2, SPEG, SPHK2, SPMIP3, SPMIP5, SPOCK1, SPSB4, SPTBN1, SPX, SQLE, SRCIN1, SREBF2, SRRM4, SSTR1, SSTR2, ST3GAL6, ST6GAL1, ST6GAL2, ST6GALNAC4, ST6GALNAC5, ST8SIA1, ST8SIA4, ST8SIA5, ST8SIA6, STAC, STARD3NL, STAT3, STEAP1B, STEAP4, STK3, STK32B, STK33, STMN2, STPG2, STUB1, STUM, STX12, STXBP5L, STXBP6, SUGP2, SUSD4, SUSD5, SV2C, SVIP, SYBU, SYN2, SYN3, SYNDIG1, SYNGR3, SYNJ2, SYNPO2, SYNPR, SYT1, SYT12, SYT14, SYT2, SYT3, SYT4, SYT5, SYT9, TACC2, TACR1, TACR3, TAF4, TAFA2, TAFA4, TAFA5, TAL1, TAL2, TAMALIN, TANC1, TBC1D20, TBC1D23, TBC1D30, TBCD, TBCEL, TBL1X, TBL1Y, TBR1, TBX1, TBX18, TBX2, TBX20, TBX4, TBX5, TBXT, TCERG1L, TCF15, TCF24, TCF4, TET2, TFAP2A, TFAP2B, TFAP2D, TFB2M, TFCP2, TFCP2L1, TFPI2, TGFA, TGIF2, TGOLN2, TGS1, THAP11, THAP4, THBS2, THEMIS2, THSD7A, THY1, TJP2, TLL1, TLL2, TLX1, TLX2, TMC6, TMEFF2, TMEM130, TMEM132C, TMEM132E, TMEM134, TMEM145, TMEM151A, TMEM163, TMEM170B, TMEM176B, TMEM178A, TMEM178B, TMEM179, TMEM181, TMEM196, TMEM200A, TMEM200C, TMEM215, TMEM229A, TMEM231, TMEM233, TMEM235, TMEM51, TMOD1, TNFRSF10C, TNFRSF10D, TNFRSF18, TNFRSF1B, TNFRSF8, TNFRSF9, TNFSF11, TNK2, TNS3, TOX, TOX2, TPK1, TPM1, TRABD, TRABD2A, TRAF4, TRAM1L1, TRDMT1, TRHDE, TRIM36, TRIM46, TRIM55, TRIM58, TRIM61, TRIM67, TRIM68, TRIM7, TRIM71, TRIM9, TRIP10, TRIP12, TRPA1, TRPC3, TRPC7, TSHZ3, TSPAN11, TTC27, TTC9B, TTYH1, TUBB2B, TUBGCP5, TULP1, TWIST1, TWIST2, TXNRD3, TYW2, UBB, UBXN2A, UCHL1, UCP1, UCP2, UFD1, UGT3A1, UGT8, UHRF1, ULBP2, UNC13A, UNC5A, UNC5D, UNC80, UNCX, UQCR10, USP40, USP44, USP46, VAMP5, VAT1L, VAX2, VEGFC, VENTX, VGF, VGLL2, VGLL4, VIM, VIPR1, VPS35L, VSTM2B, VSTM2L, VSX1, VWA1, VWC2, VWCE, VWDE, WDR24, WDR74, WFDC2, WIPF3, WNK1, WNK4, WNT16, WNT3, WNT5A, WNT7B, WT1, WTIP, XAF1, XKR4, XKR6, XKR7, ZBED4, ZBTB18, ZBTB8B, ZC4H2, ZDBF2, ZDHHC4, ZEB1, ZEB2, ZFHX4, ZFP30, ZFP36, ZFP36L2, ZFP42, ZFP82, ZFPM2, ZIC2, ZIC4, ZIC5, ZKSCAN3, ZKSCAN7, ZMYM3, ZNF100, ZNF134, ZNF138, ZNF14, ZNF160, ZNF175, ZNF177, ZNF184, ZNF211, ZNF215, ZNF227, ZNF230, ZNF253, ZNF266, ZNF268, ZNF274, ZNF280B, ZNF292, ZNF3, ZNF30, ZNF304, ZNF329, ZNF334, ZNF382, ZNF385B, ZNF385D, ZNF391, ZNF415, ZNF417, ZNF419, ZNF420, ZNF426, ZNF429, ZNF43, ZNF431, ZNF433, ZNF442, ZNF444, ZNF461, ZNF470, ZNF48, ZNF480, ZNF491, ZNF492, ZNF493, ZNF501, ZNF525, ZNF528, ZNF529, ZNF540, ZNF543, ZNF544, ZNF548, ZNF549, ZNF552, ZNF563, ZNF583, ZNF585A, ZNF587, ZNF600, ZNF605, ZNF607, ZNF608, ZNF610, ZNF611, ZNF613, ZNF614, ZNF626, ZNF660, ZNF664, ZNF665, ZNF671, ZNF682, ZNF69, ZNF701, ZNF708, ZNF709, ZNF724, ZNF736, ZNF737, ZNF738, ZNF749, ZNF763, ZNF772, ZNF773, ZNF776, ZNF790, ZNF792, ZNF793, ZNF8, ZNF804A, ZNF804B, ZNF808, ZNF813, ZNF83, ZNF830, ZNF850, ZNF853, ZNF90, ZNF91, ZNF93, ZNF98, ZSCAN1, ZSCAN12, ZSCAN16, ZSCAN18, ZSCAN23, ZSCAN31, ZSCAN4
